Paper: PMC4228172
Source: Rummagene, which extracts columns of genes from supplementary tables. Genes are given as human symbols even where the study used another organism, and not in the table's order.

Column: 12672_2014_196_MOESM1_ESM.docx-0-Gene
Caption: accordance with the REMARK criteria on clinical reporting [19] (see Supplementary file and Diagram **S1**)  (DOCX 293 kb)
Genes (6): APOBEC3B, ESR1, HMBS, HPRT1, PGR, TBP
